Paper: PMC4632734
Source: Rummagene, which extracts columns of genes from supplementary tables. Genes are given as human symbols even where the study used another organism, and not in the table's order.

Column: ijms-16-23994.nxml--Gene_Name
Genes (10): MT-CO3, HDAC3, MEST, HDAC1, KAT2A, EP300, KAT2B, MT-ND6, MMP9, HDAC2
